Gene lists read by software from the paper's tables and supplementary files (Rummagene). Names were converted to human gene symbols, whatever the organism studied; row order is not kept.

Genes (7): DDIT3, DLAT, EIF2AK3, ERN1, FDX1, HSPA5, TTC23L
Column: 12951_2025_3941_MOESM2_ESM.docx-0-Gene

Paper: PMC12859999
